Paper: PMC7176739 (part 3 of 8)
Source: Rummagene, which extracts columns of genes from supplementary tables. Genes are given as human symbols even where the study used another organism, and not in the table's order.

Column: 41467_2020_15521_MOESM4_ESM.xlsx-1_10_MM1S_50_uM_KHCB19_phospho-Gene
Caption: phosphorylation and the IR signature are causally linked. To investigate this question, we considered SRSF**1**  Supplementary Data 1
Genes (1629): SNRK, DDX28, CDK17, PPP1R9B, HDAC9, DKC1, ZBTB32, PRKCB, RPL19, SRF, TMC6, DENND4A, UIMC1, RABEP1, RPRD2, ERICH1, KHSRP, BRCA1, ZNF800, DDX51, PAFAH1B2, PRPF38A, GAB1, POLR3E, MAGED2, RIF1, DPF2, RNF113A, WIZ, ABRAXAS1, CCDC12, NCBP1, HYCC2, SUZ12, ACAP1, MPHOSPH10, CCT3, SUMO1, FLCN, PA2G4, HSP90AA1, CCDC43, EIF3B, CNOT12, KIAA0930, CDK2, TASOR, SGTA, SAP130, FTSJ1, MEF2D, ARHGEF2, PAICS, VAMP4, SLC33A1, CHD8, RB1, ZZEF1, MATR3, BAD, SMAP2, TOP1, TLE3, PRDM1, TK1, BTF3, MFSD6, IRF2BPL, SYMPK, ZSWIM8, SRSF11, NEK1, RRP8, ARHGAP6, SRPRB, STT3B, RAMAC, ARFGAP2, SLC4A1AP, RAB7A, NIFK, RBM15B, PPP1R12A, DENND4C, CD2AP, CETN2, SND1, TBC1D22A, RPS3, MED19, SLTM, SUDS3, ZNF592, MYO1F, TSLIG2, BRD2, SSB, SRRM2, DNAJC9, PI4K2B, RASA3, TXLNA, PSMD4, TOX4, STRN4, PYCR2, C12orf43, ARHGAP15, ZHX3, LRRFIP1, DDX3X, LIMD1, WASHC2C, TRAFD1, ZNF598, HAT1, BUD23, SKIC2, FAM174C, MGA, RCSD1, JMY, FN1, ZNF609, YEATS2, NCBP3, DPYSL2, RBM34, SP100, PRPF40A, IRS2, TBC1D1, MAP4K1, TPPP, ATXN2L, RASAL3, GSS, NAV1, RFC3, FAM53C, NET1, MTDH, ELOA, SLC38A1, SPATS2, TMEM43, DDX21, DFFA, THOP1, DCAF5, BAZ1B, HACD3, IFNAR2, CSNK1E, ZNF574, ADD1, PRKAR2A, PELP1, RUNX2, ARID1A, BNIP2, SDAD1, CCDC97, LIG3, CLIP1, NMT1, PHKA2, NOP2, RBSN, H1-5, CD44, TTLL12, PLXNC1, ATAD1, ELF1, MTFR1L, SNRPD2, RBM26, OARD1, CHAMP1, TCF3, HEMGN, NDUFB1, MRPL34, DCAF8, KMT2D, HIRIP3, KDM2A, EIF3J, STK24, MAP4, CLASRP, LNPEP, CHCHD3, BCKDK, NUP214, R3HDM1, PHF2, ADAR, PHF14, HSH2D, MYEF2, PDE4DIP, AP1AR, INTS13, TMSB4X, MELK, SH3PXD2A, SUB1, THOC1, NUSAP1, MUS81, SEC22B, SCAF1, UGP2, NCOA5, GTF2F1, CACYBP, PHRF1, AMPD2, ZC3HC1, CCDC137, SUPT5H, UBE2J1, N4BP1, WDR43, ATRX, ANKZF1, PRKAA1, FAF1, ARL6IP4, SUN2, TPI1, SRFBP1, LSM12, USP39, VPS26B, NONO, MIEF1, HNRNPF, FKBP15, OSTM1, GNAS, TBC1D4, RNH1, SEPTIN1, SUGP1, CEP170, SPECC1, SLBP, SNRNP70, DST, THEMIS, DSN1, DTX3L, OCIAD1, RBMX, CABLES1, ZNF830, RPL29, RTN4, COPS3, TFRC, LDLRAP1, BRD8, DDX39A, REEP3, RNPS1, DNPEP, NDRG1, PSMD2, DNAJC5, GMDS, PTPN7, USP10, FLII, TPR, ATXN1L, PABIR1, PNN, KAT7, NRROS, GGA3, HSP90B1, RPL12, MYSM1, ANLN, DHX36, EPN1, ACACA, DBI, TERF1, PITPNB, MAST2, CAP1, INPP5D, NCKIPSD, KDM1A, IKZF3, RABL6, BUD13, TP53RK, WDR33, NSFL1C, PRKCD, ZNF451, SNX1, TRAF2, ZFC3H1, DDX5, RBM12, TMEM201, DDX17, TOE1, SQSTM1, RPS18, CYBA, UBAC1, MAPK14, RPS9, NUF2, IWS1, CDYL, BAZ2A, CHD1, KDM3B, NANS, ARL3, MIS18BP1, ESYT1, CGGBP1, SBF1, HMGN1, NEK7, TOP2B, PGRMC2, C9orf78, PARN, CKAP2, TRA2B, EIF4EBP2, EPB41L1, KRI1, PRRC2A, SLC4A2, WRAP53, GNL1, NOP56, CANX, TCOF1, TSSC4, WDR37, PPP1R11, RIC1, RNASEH2A, ABCF1, MEF2A, RASGRP2, LBR, ELAVL1, PHIP, ZCRB1, PRKD2, NOSIP, EPB41L2, KDM2B, AHCTF1, HARS2, RPLP2, MYBBP1A, CDK16, GFPT1, RRBP1, H1-4, JAKMIP1, SUCO, LIMA1, UBTF, BAZ1A, EBAG9, ITPR3, NOM1, EAF1, ULK1, POLR1G, SENP1, FBXO42, EIF4G1, DDX52, ZNF22, CSDE1, EIF4H, CIC, PAPOLA, ZNF563, NUMB, PNKD, REPIN1, ACLY, CHAF1B, ATAD2, CCDC86, MAPRE1, CHMP4B, MCMBP, UTP14A, EDC3, SF3A1, ZNF85, CHCHD6, CDK3, DDX24, DOCK4, CNPY2, RBM22, MORC2, DMAP1, HNRNPH2, EIF2A, SERBP1, FNBP1, SYAP1, CDK13, RAD18, HNRNPU, WFS1, CCDC51, RBM33, SCAMP3, MEPCE, ESF1, SGPP1, CENPA, SYNGR2, PHKB, SCRIB, GPS1, PSEN2, KIF23, DDX23, MOB1A, STK10, EIF3A, IRS1, PEA15, LMNB2, SAFB, SETX, AKAP13, OGA, PRKD3, HMGN4, STIM1, NUP210, EIF4E, NSUN2, RGS3, DYNC1I2, KIF4A, RPS2, RSF1, GIT2, HMCES, MYH9, PLEKHA3, CCAR2, COX17, SIK3, TMX1, ZNF652, DDX47, SCNM1, STXBP5, LSR, NUP98, RALGAPA2, NUP35, HNRNPL, ATF7IP, DDB2, GTF3C2, CCDC124, SRCAP, RSBN1L, SLC25A46, GIGYF2, BICD2, CEP135, FKBP5, CHORDC1, NRF1, SNW1, APBB1IP, FHIP1B, YTHDC1, PLEKHF2, SKA3, ARHGDIA, SNIP1, STBD1, XRN2, TBC1D2B, ZC3HAV1, EIF4ENIF1, NPAT, DENR, ALKBH5, SYNE1, GPATCH4, SPTAN1, MDC1, SIPA1, NUMA1, GAPDH, FAM111A, DOCK2, NAF1, EIF2B5, RPL18A, TALDO1, ZNHIT3, ABI1, PCNP, SP110, RIPOR2, EIF1, F11R, CAMSAP2, ARHGAP31, TNFRSF17, ATXN7L2, BLVRA, ZNF638, HMGN3, ACIN1, RPP38, ALDOA, MCM3AP, DCP1B, IRF2BP2, COBLL1, RERE, TSC22D4, RBM4B, MRNIP, PSME2, DCAF6, CAMK2G, EXOSC9, CEP131, ADD3, DYNC1LI1, MVB12A, FLI1, ZC3H18, UBN1, SELPLG, BET1L, PRPSAP1, BANF1, PTMA, RPS8, CEP350, YJU2, PDHA1, EIF4EBP1, TIMM8A, PRR5, PCBP1, MFF, PFKFB2, BPTF, KANSL1, RIPK3, RPS6, ATP5F1C, STX7, EEF1B2, PALM2AKAP2, PLEKHA2, BRD4, TUSC2, FAM76B, KRR1, NOB1, ZFP36L2, BHLHA15, UBL7, ARHGAP23, TRMT10C, USP8, VAPA, HMGN2, SLC35B2, PDXDC1, ATXN1, PRKAR2B, ITGB7, RBM4, ATP5PO, MAP1S, PLCL2, DDA1, NELFB, ASAP1, TAF12, RPL24, HID1, NUFIP2, SFSWAP, CHD4, DNTTIP2, SSR3, RPL21, USP16, G3BP2, ARHGEF18, ZC3H13, PI4K2A, BCL9, CHD2, PRRC2C, EIF2S2, CLK1, HOMEZ, TNFAIP3, DOCK7, H1-10, ABL1, CDS2, CDK7, UBA1, NRDC, VIM, DIDO1, ARHGEF6, RBM39, SLC9A1, ZNF106, CENPC, LEMD2, PUM1, CCNL2, HIVEP3, SEC16A, EEF2, RPS27, PTPN1, TFAP4, KNOP1, PDE4A, TMEM184B, MARCKSL1, PRPF38B, PHF3, FTO, SRPK2, UBR4, MCRIP2, MYC, GTF3C1, POU2AF1, IGF2R, NHERF1, KPNA3, HMGCR, MARCKS, NBN, SON, ZBTB7A, PSD4, CTNNA1, TMC8, ANKLE2, C1orf52, RBM10, EPB41, EPS15L1, IFI16, MPHOSPH8, TNRC18, ARHGAP35, DAP, CALU, PSMD11, HDGFL2, URI1, SEPTIN9, SET, DBNL, ESYT2, PDCD5, BRF2, PURB, ATE1, RNF25, RBM15, PARP1, CAAP1, TRPM7, PRRC2B, THYN1, RNF169, SMARCC2, RICTOR, GLCCI1, GTF2I, LIN37, ING5, ITSN2, PDCD4, CDC23, FAM114A2, ARID5A, SNX2, DSTN, E2F8, WDHD1, EIF4B, PRCC, RALGPS2, ENSA, EIF4G3, ZNF326, SIRAL1, SRSF2, VDAC1, TMSB10, TERF2IP, LIG1, H1-2, LRRC47, YIF1A, BRWD1, IREB2, SH2D4A, AAK1, CDCA7L, RBBP6, SH2B2, MAP4K4, SRRM1, GPATCH11, SAP30, HNRNPH1, PPP1R18, P4HB, FMNL1, FHOD1, SRSF4, PML, CAD, GPBP1, ZFYVE19, ACTL6A, STK3, VPS50, PGRMC1, POLR2A, WDR70, RPL4, RAB3IP, RBM5, ZNF593, SNX17, OXR1, RAP1GAP2, H4C1, BRI3BP, RPL9, TSC2, GSK3B, AAAS, DDX42, FOXK1, NAP1L4, RPL28, RABGEF1, EVL, GAS7, SART1, PRDM2, USP24, SGO1, HDLBP, TPD52, RPLP1, CFL1, SZRD1, AFTPH, MTMR1, U2AF2, ZC3H15, STAG1, RANBP3, CHMP2B, CHERP, NIPBL, GSDMD, TNS3, POMP, HSF1, EML3, ZC3H4, POLA1, MAP3K20, ABL2, NOP14, POP4, TFDP1, IMPDH2, LMF2, SH3BP1, ARMC1, HNRNPK, ISCU, CAMK2D, NUDCD3, HNRNPD, KIF13B, ABCF3, ZGPAT, KPNA6, ATP13A1, HDAC4, PHC3, DNMT1, KMT2B, PHAX, BYSL, PCM1, HUWE1, PHF6, CCNH, CDK14, SAFB2, CBFB, TDP1, MAST3, ANKRD27, CYTIP, PKM, TOGARAM2, TTC33, SIRT6, METTL16, PSMA3, TPX2, SFXN4, ARAF, PPM1H, SRSF3, DOCK9, HNRNPA1, MRE11, FOXK2, MICAL1, NELFA, TBC1D15, LRCH3, MIA3, KMT2A, SH3GL1, FLNA, DEPTOR, CARMIL1, RSL1D1, PCYT1A, EHBP1L1, LRWD1, UBAP2L, BRAF, MSH6, PBRM1, IL16, DOT1L, PDS5A, PPP4R3A, SRRT, SMARCC1, SMARCAD1, TRIM25, CENPT, LPXN, CUL4A, PSMB10, ANKRD34A, H2AX, GPRIN3, HP1BP3, SLC7A6, SLC4A7, CHEK1, DHX29, WAC, PSIP1, SCAF11, SLIRP, IRAG2, RNF20, KIF21B, ZNF622, RUNX1, TRIM24, TOMM22, FNBP4, TOX2, MAP2, POLR1C, PFKFB3, HERC1, UBE4B, ELL, EML4, RFC1, CDV3, FRMD8, NF2, IRF2BP1, KAT6A, DCK, DYNC1H1, TEP1, SPTBN1, CORO7, PRKCA, SCAF8, KIFC1, MTA1, LIMK2, GSE1, SNRPF, CIT, NUP93, PTK2B, MFAP1, ATG9A, STX4, RPRD1A, BIN2, RPS28, RBM6, KCTD12, SLC3A2, ZNF316, RFX7, BRIP1, RGS14, ZC3H11A, RPL34, ATF2, ZNF142, ARFGEF2, NECTIN1, GATAD2B, KLF13, TBC1D5, NUDCD2, SH2D3A, WDR77, CDC37, TUBB, PRP4K, RBM7, MIIP, KDM5C, KIAA1143, MRPL1, NAP1L1, RETREG3, ZBP1, CEP97, RBM17, NCK1, MYO6, HSP90AB1, TMPO, NKTR, PTDSS2, ZC3H14, DDX54, HDAC1, RNF34, XPC, RPRD1B, TJP1, DNPH1, RAB11FIP1, CHD1L, PRPSAP2, CCM2, BABAM1, STUB1, EP400, GIT1, PICALM, AKAP11, HNRNPC, CCNK, SSR1, HEXIM2, TRIM11, LENG1, TJP2, SLAIN2, ASMTL, DNM1L, CCNYL1, NMD3, THOC2, HOMER3, SUV39H1, RMDN3, STK11IP, CWC25, KIF21A, LRRFIP2, RUBCN, IQGAP2, UNG, ZMYND12, TFIP11, YBX1, SEC61B, PARG, PTGES3, PALLD, CCDC88B, PHACTR4, ARID3A, KLC2, LIME1, LSM14A, CARMIL2, RAD23B, POLR3D, OTUD7B, AHCYL1, BCL2L12, NOP58, XRCC1, OSBP, PPIG, FANCD2, DCAF15, PI4KB, CASP7, SRSF10, RNPEP, GLYR1, NMNAT1, CDK12, CLTC, ZBTB21, EZH2, MAP3K2, CRTC2, SH3BP5L, FGD3, HSPD1, ANKRD28, FRMD6, HNRNPA2B1, ARHGAP1, AKAP17A, SAMD1, SNX3, MIDEAS, ARNT, PRR12, KLC1, SHC1, INTS12, SMC5, PJA2, PBXIP1, CCDC6, MBD3, PAXBP1, ABLIM1, TRIP12, DOK3, C1orf226, BCL10, BCR, CDKN2AIP, ALYREF, SLAIN1, SRSF1, GPKOW, MKI67, SLC39A7, MCM2, ARGLU1, RPL31, YRDC, PLCG1, NOL8, CD74, SNTB2, PAK4, FBL, CARHSP1, SHROOM3, HCFC1, PFKL, PEG10, VDAC2, RIOK2, ATN1, OTUD4, PPP1R10, MARF1, SEC31A, BAIAP2L1, PEX16, ZNF740, HYCC1, STK4, VRK1, TPD52L2, ARHGEF40, TRAK1, POLR2C, WDR20, GNL3L, SSH1, ARMCX3, KANK2, RBMXL1, CLASP1, MAPK1IP1L, PTPN12, WDR26, RAB11FIP5, KIF5B, GOLGA5, TARS1, SART3, RAVER1, SACK1H, BCLAF1, JUND, TRA2A, POLD3, CDCA2, ZNF639, CRYBG3, KCNQ5, RPS17, TMCC2, NOPCHAP1, CCDC61, CHMP3, MDH1, TDRD3, TXLNG, RHBDF2, MARK3, ALG3, PLEKHA7, KANK1, SNRNP200, NOL12, RRP15, API5, NCOA3, ARHGAP45, PKP2, MAP3K1, SAMHD1, MINK1, DHX16, KLC4, STRIP1, DOCK11, RIC8A, PRPF6, MTOR, SASH3, ATXN2, SRSF5, SRSF6, PAK1, CACTIN, PPIP5K1, CBX4, CIRBP, CWC22, STX6, RALBP1, RAD54L2, BIRC6, HDAC7, CLK3, WBP4, ARHGAP25, UTP3, ZNRF2, TMEM11, MYH10, CFDP1, TRRAP, RCHY1, G3BP1, GOLGA2, ZDHHC5, OBI1, WIPF1, NFATC2, RBM12B, SMC4, SPEN, PDCL3, VIPAS39, RBM8A, JPT1, EVI2B, FIP1L1, SMARCA4, HNRNPUL1, ZNHIT6, FKBP4, RPA1, POLR1F, SH2D3C, AGAP2, NUP107, CIAPIN1, GMIP, PUM2, KHDRBS1, DNAJC1, RAF1, AAGAB, AKAP1, GOLGA4, SPRED1, RANBP2, TP53BP1, FOXO3, SDHA, GTF3C3, FAM53B, RAN, RBM14, RPL14, PHF10, RCOR1, COIL, CENPF, PCF11, NKAP, WARS1, CAMKK1, TERF2, NELFE, REEP4, GBF1, PLA2G4A, DDX10, OXSR1, MEF2C, SRSF7, ACAP2, NOC2L, ACSS2, STIM2, CBL, APIP, NCOA2, EML2, HDGF, GAB2, MPST, PGK1, RPS6KB1, BCLAF3, LAPTM4A, NPM1, NTHL1, TOMM70, LARP1B, MCM4, PAK2, LARP7, SF3B5, SNTB1, MAPT, CSTF3, SMARCA5, LMNA, CXorf38, AIFM1, TFAM, DLGAP4, USP5, LIMD2, PSMD3, DSP, ZNF787, MBD1, BUB1B, ATP5F1A, OSBPL7, PIKFYVE, MCM6, HNRNPA3, DGCR8, HNRNPM, HMGA1, OSBPL8, LMO7, CD2BP2, CDCA5, DNAJB6, IKZF1, CPSF2, VIRMA, SP1, SIN3A, MPRIP, HSPA4L, BACH2, EDF1, LMNB1, SENP7, UBQLN1, ARHGAP30, CLASP2, HSD17B4, PIEZO1, APOOL, EIF2AK2, KIAA0040, SRSF8, C19orf47, LSP1, LIPE, IQGAP1, USP42, GTPBP1, TEX2, PAXX, LRCH4, KPNA5, TOM1, RRP1B, CCDC167, CAMSAP3, ARFIP1, NUCKS1, BCAP31, MAP7D1, RBM23, RALY, PIK3C2A, NCOR1, PPP2R5D, UBR5, UTP18, SLC12A2, WDR11, ADSL, RBBP7, ZFR, TOR1AIP1, STMN1, AFF4, MED1, ZBTB38, DBN1, KHNYN, GLS, AHNAK, NUCLEOLIN, GMPS, PNPLA2, MAT2B, ATP2A2, FRYL, EDC4, OSBPL11, NFRKB, EEF2K, VPS4B, PRPF31, PLEC, UBE2O, DCP1A, WDR44, MVD, MAPKAP1, MYO9B, NEO1, ATP5IF1, HJURP, FXR2, HDAC2, VCP, CLN6, REPS1, TAGLN2, GPATCH8, PWP1, NOLC1, ZNF768, THUMPD1, PKMYT1, GAPVD1, MAP2K2, ZMYM4, WWC3, UBXN4, EIF2AK3, DIS3L2, HYPK, SIK2, RAPGEF2, SACK1G, HSPH1, IQSEC1, NCAPH2, UCK1, LAT2, TBC1D10B, BAG1, NUDT5, SRSF9, PPIA, BOD1L1, WNK1, GPALPP1, CASC3, ARHGEF7, CCNY, PDS5B, RPP30, MACF1, USP36, ARHGAP4, RBM25, HCLS1, CAMKK2, GRK2, VGLL4, CTPS1, THRAP3, MAX, SYNRG, RPS6KA1, ATRIP, NBEAL2, UNC45A, RSRC2, NSRP1, ATP11B, TJAP1, HMGXB4, MTA2, PRKD1, OGFR, PRKRA, PPP1R7, ARHGEF1, PPFIBP2, CNNM3, POLR1D, METTL2A, RFX5, SUPT6H, LARP4B, ZCCHC8, NDUFAF2, ID3, BCKDHA, FYTTD1, BLTP3B, KCTD5, ANKRD12, CYB5B, AP3D1, MYCBP2, RPL30, SF1, CDK18, CTR9, ZNF318, TRIP10, RCC1, FTH1, TRAPPC12, METTL2B, OXNAD1, ANP32E, UFD1, SMAD2, DCAF1, STK11, RANBP1, PTPN6, HTATSF1, MVP, MRPL4, NFXL1, CCT2, ZFP36L1, DOCK8, EFR3A, EIF5, ZMYND8, RPL15, USP15, BORCS6, TRMT1, RPS7, ITPRID2, PPHLN1, PDAP1, WAPL, CWF19L2, TMX2, H1-3, NDUFV3, PNISR, SIPA1L1, MICAL3, CLK2, XRCC5, MYO18A, CDC25B, C11orf96, DPM1, SKP1, RHBDD1, ZNF460, CCNL1, COPB2, BRD9, DTD1, PANK2, ARHGEF11, XAB2, STK39, RPL26, CPSF6, SRGAP2, PRPF3, PEX19, SEPTIN6, ARID1B, SH3KBP1, ERCC6L, SEMA4B, MTMR14, TOP2A, LASP1, MCM3, KIAA1217, PPP6R3, EEF1D, RNASEH1, SP140, LARP1, ETV6, OPTN, BLTP1, DENND1B, MARK2, PPP3CB, SMPD3, ZKSCAN8, SPN, PPP1R16B, PGAM1, NPM3, ZRANB2, NUP153, TIMM44, ARL6IP6, RAD51AP1, PSMF1, CLINT1, PTOV1, USO1, AATF, YLPM1, CLCN7, ZNF687, DUT, PRKDC, C1orf21, TCEA1, PFKP, INTS1, SMARCA2, HTT, EIF5B, CLNS1A, SIRT1, RPL23A, DUSP12, POGZ, IBTK, SSRP1, TRIM28, AGAP3, RAPGEF6, YBX3, EHMT2, LPIN1, TMCC3, KIF18B, PHF8, ITSN1, SF3B2, ARFGAP1, CCT5, PRKAR1A, TAF3, LEO1, OSBPL3, GIGYF1, HSPB1, CSNK2B, JPH1, CAST, LEMD3, GABPA

Column: 41467_2020_15521_MOESM4_ESM.xlsx-1_11_MM1S_5_nM_btz_phospho-Gene
Caption: phosphorylation and the IR signature are causally linked. To investigate this question, we considered SRSF**1**  Supplementary Data 1
Genes (859): PDS5B, BICD2, NSFL1C, EVI2B, NOLC1, NIPBL, LMNB1, RBM14, TSC2, KAT7, STOML2, DSP, RCSD1, ENSA, RPS6KA3, H4C1, MBD1, DEK, SRSF2, LEMD3, NHERF1, CDK12, CASC3, UBXN7, PPP6R3, PTMA, HEMGN, MAPRE1, MARK2, RPLP2, OPTN, CCNK, UBE2J1, GLYR1, VIM, CHMP2B, PTK2B, ARID1A, CENPA, MAP2K2, APEH, SND1, SCRIB, MPST, PGAM1, BAG3, PWP1, SRSF1, VAMP4, NSRP1, SH3BP5L, RAVER1, UBE2O, ZNF638, ZC3H11A, PPIG, MYCBP2, RBM5, UBN1, IFI16, NOP58, DIDO1, RUNX2, PURB, CCNL1, SUDS3, ASPSCR1, LARP4B, CCDC167, XBP1, HACD3, RIPK3, F11R, PRRC2A, ATP5F1A, CHAF1B, DENND4C, LCP1, PDHA1, KHSRP, H1-2, RPS6, TMC8, PRPSAP2, SHTN1, ARHGEF2, PFKL, LSM14A, RASAL3, SCAF8, FRYL, EIF3C, SRSF6, RPL23A, ADD1, CAD, HNRNPA3, SARNP, EFTUD2, SMARCA5, KLC1, MCM3, SIK3, PHRF1, GTPBP1, STRIP1, CDK17, CARHSP1, SNRNP200, RBM7, TRIP10, COBLL1, RBM17, MAX, HAX1, PSIP1, MCM2, SLC4A1AP, POLD3, MYBBP1A, HDAC2, NACA, UBA1, ZC3HC1, HSP90B1, IRF2BPL, NBEAL2, PRKRA, TPD52L2, SASH3, PA2G4, USP16, TMF1, ZNF687, PDCD4, ABL2, NDRG1, RCC1, CAST, DPY19L1, LRCH4, RNF25, S100A11, TBC1D10B, STUB1, RRBP1, BCLAF1, MYH10, BPTF, MICALL1, PTPN7, PTGES3, DYNC1H1, UBE4B, HTATSF1, SYNRG, RPS3, SIRT1, DDX5, SZRD1, NIFK, ARL6IP4, DAP, SRSF9, MIA2, PPP2R5D, ARHGAP45, IQGAP2, LYN, CDS2, TRRAP, SRF, UTP18, MFAP1, USO1, ARGLU1, SAFB2, SHC1, REEP4, RICTOR, AKAP17A, DENND1C, RPLP1, RBM15, ATXN2L, CHLSN, CDK2, RBM34, TMPO, LPXN, IRF2BP2, HNRNPH2, CSTF3, EIF2S2, FOXK2, MYH9, SCAF1, BNIP2, PPP1R18, SRCAP, OSBPL3, ARID5A, BUD13, CNOT12, ITPR3, PARD3, SLC12A6, PPHLN1, POLR2A, MTRES1, CAPZA2, STX7, PLA2G4A, UNG, EEF1B2, RBM4, MKI67, BCL9, FOXO3, PAK2, RPLP0, PRKD1, HNRNPK, ANXA2, SLC4A2, ZC3H14, BANF1, XPC, TRIM28, PKP2, BAG6, TOMM22, RBM12, EIF5B, PRKCA, FMNL1, C1orf35, CBFB, SLTM, TRAPPC12, GIGYF1, EEF1D, HERC1, TAGLN2, SF1, MAPKAP1, OTUD4, SMARCA2, PTPN6, RAB11FIP1, INPP5D, ARAF, RSRC2, PHC3, SCAF11, BRD4, TALDO1, CLINT1, SLC38A1, GIT1, NUP214, RNPEP, DPYSL2, SF3B2, MARCKSL1, INCENP, SMG9, PGK1, TOP2B, H3C1, RABL6, HIRIP3, BACC1, SLC16A1, STT3B, SON, NPM1, ERN1, LSP1, NRDC, EIF4B, RPRD2, RALY, ZFR, HMGA1, RNPS1, HARS2, SETX, DOCK2, UBL7, PIK3C2A, NCOA5, ARHGAP4, WDR70, RBM25, SRSF7, SUB1, CENPC, MAK16, CIC, TLE3, LRRFIP2, USP8, PPP2R5A, ABCF1, PHIP, PCM1, PTPN11, SUMO1, SEMA4A, FTH1, SSR1, IGF2R, TOP2A, RAD23B, PEA15, CCDC137, THRAP3, STK10, JAKMIP1, ZDHHC5, SAMHD1, COPB2, WNK1, C1orf52, DNAJC1, ATP5F1B, HNRNPM, NOB1, ABI1, MTFR1L, CTPS1, ELOA, POLR1F, NUFIP2, APBB1IP, HP1BP3, BRD2, SUPT5H, PDCD5, TERF1, KDM2A, PPP1R12C, GMPS, EHBP1L1, JUN, ITPRID2, STK24, MEF2C, DDX3X, AGAP2, ARHGEF6, WAC, ARHGAP27, MAP1S, EIF2A, KLC2, PI4KB, STK4, MAP4, FOXK1, ITGA4, ATP5IF1, PRPF38B, UCHL3, PCNP, PATL1, RALBP1, TJP2, NELFE, SPTBN1, PCF11, CLASP1, AKT1S1, GSK3B, VPS26B, GFPT1, CWC22, DSTN, HCLS1, SRRM1, PNN, CLN6, DNAJB6, PSMD2, ARHGAP25, KIF21B, NFRKB, NSUN2, PARN, NUCLEOLIN, HDGF, NFATC2IP, ZMYM4, PML, DENND1B, NCOA3, FLNA, TCOF1, CD74, BABAM1, PAXBP1, G3BP2, AAK1, C1orf21, SNW1, RTN4, DDX21, GTF3C3, UBAP2L, CENPT, CAP1, CDYL, MEF2D, TFIP11, PRKAR2B, VPS4B, EDC3, GSK3A, SRRM2, PRKCD, GPN1, BOP1, PNISR, MRE11, SRSF11, CLASRP, TRIM24, SMAD2, ADD3, SYMPK, SH3BP1, IL16, SMC4, MLF2, SGTA, LUC7L2, LASP1, VDAC1, ACIN1, AGFG1, DOCK8, DNMT1, SSB, XRCC1, NAGK, TCEA1, SEC31A, MED1, MPHOSPH8, DDX24, ETV6, POLR3E, PRRC2C, ZNRF2, SRFBP1, ARFGEF2, KRR1, CYBA, PRDM1, EIF4ENIF1, SRPK1, KANK1, GTF2I, GPS1, HEXIM2, SKIC2, SIN3A, STX4, NMD3, LMF2, NOL8, TPD52, GTF3C4, NOP16, ENO1, PRCC, PELP1, SAFB, HNRNPC, ZNF740, HDGFL2, TOE1, RBM39, AP3D1, AHNAK, WAPL, PKM, PNKP, DDX47, HDAC7, SENP3, NTHL1, MVP, LIG3, SF3A1, G3BP1, VPS50, DDX42, LEO1, WIPF1, TP53BP1, WDR55, LARP1, EIF4G1, HCFC1, EIF4EBP1, GNL1, YBX1, FAM174C, PI4K2A, SPEN, NUCKS1, RPL18A, NOP56, KHDRBS1, WWC3, CLASP2, TRA2A, FNBP1, RSL1D1, CTR9, MTA2, CCDC88B, TFAP4, SEC22B, DDX23, USP39, BAZ1B, EXOSC9, DYNC1LI1, NGDN, GYS1, LIPE, PIEZO1, OXSR1, NOM1, PFKFB2, IWS1, LAS1L, CTNNA1, MARCKS, TMSB4X, MYO18A, THUMPD1, DUT, LBR, HMOX1, TRAFD1, HDAC1, CDK11B, HSPH1, NBAS, TCEAL3, PTOV1, PPAN, CSNK2B, EBAG9, SRRT, SLC9A1, VPS4A, PRPF38A, ZC3H18, PSMB10, LIME1, ARMCX3, SLIRP, PDPK1, STMN1, GAS2, REPS1, DENND4A, DIP2B, MORC2, ADAR, PLCL2, SMC3, SLBP, SYTL1, CEBPZ, ZFP36, PLEKHA2, WDR43, OSBP, IRAG2, PBRM1, NUP107, ZBTB7A, USP24, SNTB1, STIM1, DNAJC5, RMDN3, NUMA1, DDX17, SRSF4, HSP90AB1, RSBN1L, PRKD3, DOK3, DEPTOR, MTOR, SEC61B, SPECC1, MAST2, CCDC97, TMX2, NOC2L, CLNS1A, CHEK1, HNRNPD, STK26, CD2BP2, SQSTM1, PCBP1, EML3, UIMC1, EPS15L1, FAM76B, DKC1, TOP1, SPTAN1, CCDC86, LARP7, CFL1, IRS2, OSBPL11, C11orf58, RRP1B, RBM33, JPT1, SRSF3, PRKAR1A, PBX2, RRP12, MAP3K7, ACLY, PLEC, NELFA, LIG1, CUL4A, SH2D3C, SMARCC2, U2AF2, SH3GL1, CCNY, TOR1AIP1, ERCC5, IKZF3, ELL, HSH2D, LEMD2, AIFM1, H1-10, ANP32A, GAPVD1, TPX2, DYRK1A, EEF2, EML4, ZFC3H1, HNRNPA1, FXR1, MICAL3, RETREG2, DNPH1, UBR4, ZBTB21, SMARCC1, HSF1, PGM1, YBX3, DBNL, WASHC2A, SART1, ARHGAP1, TJAP1, ARK2N, EPRS1, DDB2, RFC1, DPM1, MAP3K2, MYEF2, STK11IP, LSR, FIP1L1, GATAD2A, MPRIP, EIF2B5, SH2D4A, EDF1, BAD, PRKAR2A, CHAMP1, NAP1L4, H1-4, HSPD1, RAB11FIP5, SKP1, TERF2IP, RSF1, NONO, USP10, PAXX, BCR, WDR44, TCF3, ESYT1, TRA2B, YJU2, CD2AP, SDE2, CCDC43, SDAD1, CHRAC1, RBMX, EDC4, PSMA3, REEP3, MFF, MATR3, CETN2, N4BP1, EPB41, ARHGAP17, ATP11B, SNRNP70, MAP7D1, MINK1, ST13, EPB41L1, RANBP3, ARID3B, RNF20, SRSF8, H1-3, FARP1, SMARCA4, EIF3J, HNRNPU, PGRMC2, RCHY1, BLOC1S3, ADSL, NELFB, ANKRD54, SEC62, DPYSL3, RANBP2, FLII, ZBTB38, DHX16, RETREG3, PPP1R12A, PPP1R10, BBX, AHCTF1, SCAMP3, PUM2, PABIR1, ZFYVE19, BRD3, ZC3H13, BORCS6, BRAF, RBBP6, C9orf78, BIN2, PPP1R2, ESYT2, HSPB1, SSR3, KRI1, XRN2, GIGYF2, BCL10, ZC3H4, PPP4R3A, ZNF460, PRP4K, TMX1, NCOR1, CDV3, OGFR, CBX3, CLTA, RBM12B, H1-5, SURF6, BET1, RPS11, RBM23, ASMTL, MED24, TXLNG, NKAP, MYL12A, PPIP5K2, PGRMC1, HNRNPUL1, STK11, PALM2AKAP2, CDCA5, ZNF830, PSD4, RBM8A, ACAP1, ZNF316, BCKDHA, RBM4B, UFD1, TPI1, RPS27, TNS3, SART3, PDAP1, VIRMA, HSP90AA1, STRN, PCYT1A, CDK1, ISCU, ILF3, PRKD2, ZRANB2, BYSL, FXR2, ZFP36L2, HNRNPH1, RAF1, PUM1, NRBP1, ALG3, MYO9B, DTD1, CANX, SSRP1, NECTIN1, GBF1, CARMIL2, NUP98, PGM3, BOD1L1, HUWE1, PAK1, RIC8A, STX12, USP7, RPL14, RBM10, SELPLG, TOMM70, LMNA, GAK, DPF2, ESF1, MTDH, PSMD1

Column: 41467_2020_15521_MOESM4_ESM.xlsx-1_12_MM1S_50_uM_len_phospho-Gene
Caption: phosphorylation and the IR signature are causally linked. To investigate this question, we considered SRSF**1**  Supplementary Data 1
Genes (981): JUND, ATXN2L, SYTL1, UNC93B1, UBR4, SRRT, PPP1R18, SLC12A6, HNRNPA3, BORCS6, SRSF6, CDK11B, H3C1, NUFIP2, SEC61B, MYBBP1A, EMSY, KIAA1143, MPST, NIPBL, ELF4, SPEN, INPP5D, EIF4B, RAB11FIP5, CSTF3, RPRD2, RBM10, C1orf52, CIC, SEC16A, NELFB, CCNL1, PGRMC2, NRDC, RPL14, MPRIP, CD44, MICAL1, HNRNPU, REEP4, CTNNA1, GIGYF2, CBFB, HERC1, PAXX, RRP8, RIPK3, SCAF11, UBR5, FLCN, SUMO1, SHC1, CDC26, POLR3E, LSM14A, CNOT12, EIF4G1, TMX2, VPS4A, IKZF3, LIMD1, SLC9A1, IQSEC1, TERF2, RAB11FIP1, ARID5A, RFC1, EDC4, BRD4, MEIS1, FHIP1B, FRMD8, SART1, REPS1, SNRNP70, SH3GL1, BUD13, ZNF318, CTR9, CHAF1B, UIMC1, CLASP2, HARS2, AP3D1, UTP18, KIF13B, STIM1, JSRP1, RIC8A, ABI1, DOCK7, IBTK, STK11, EPB41, SKIC2, FOXK1, CRTC2, PIEZO1, WAPL, STX7, MBD1, SEC31A, LUC7L2, LASP1, CHAMP1, INTS3, DEF6, FLNA, SLBP, TRA2B, PDS5A, EIF5, GTF3C3, TSC2, SRPK1, KDM3B, ADSL, ZBTB7A, DDX23, NME2, PRKCD, PGK1, TMF1, SND1, COPB2, HNRNPD, SMAD2, PKN2, RNF113A, NTHL1, ZFP36L1, NMD3, NUCLEOLIN, MTFR1L, RBM7, MTMR3, PRRC2A, ARHGDIA, RBM17, CLINT1, HIRIP3, APIP, PPP6R3, DUT, DDX17, PRRC2C, C2CD5, TMC8, EIF4EBP1, EHBP1L1, DDX42, ASMTL, PALM2AKAP2, SAFB, HDAC2, HNRNPH2, ZNF652, PTK2B, RBM23, HNRNPA1, CSNK1E, PRPF38B, AGAP2, SARNP, LMNA, CDK14, RNPS1, MYL12A, TMPO, PPFIBP1, RALY, WDR43, VAMP4, DAP, CLNS1A, UNG, CCDC88B, CLASP1, TPI1, KLC2, SRPK2, LMNB2, HSH2D, NCAPG, GATAD2A, PWP1, PCNP, ARHGAP1, ETV6, CCDC43, GPBP1, BAD, RSF1, BOD1L1, GPS1, CCDC86, PRKAR1A, HDGF, GLYR1, PI4K2A, SF3B2, ZC3H4, RBM39, RBL2, MAP3K7, ARHGEF18, BCL10, NBN, TOR1AIP1, MATR3, BAZ1B, KIF21B, SCRIB, KANK1, PIK3C2A, DSTN, OXNAD1, STX4, GTF3C1, NACA, ZC3HC1, SNRNP200, BCR, LIG1, NPM3, FARP1, ZDHHC5, ARHGAP45, RBM4B, BLOC1S3, TMCC1, IL16, DDX52, RICTOR, UBN1, GTPBP1, HNRNPC, EDF1, EIF3J, NOL8, TRIP10, NHERF1, CDK2, DENND4C, MAP2K2, ARHGAP17, HSP90AB1, TOMM70, OXR1, HDAC1, NCOA5, DDX21, USP36, H1-4, PHC3, PNISR, ENSA, PLA2G4A, PNN, PRPF38A, LSP1, PDAP1, RGS14, FMNL1, ATAD2, SRSF7, WIPF1, AVEN, NCOA3, GSK3B, ANP32A, ZNF316, DBNL, TRAPPC12, POLA1, ARID1A, ARHGAP25, F11R, BET1, SMARCA4, MTDH, SZRD1, POLR1F, RAD23B, HCLS1, LMF2, NSUN2, MRE11, OPTN, PPIG, DPF2, PHF14, EDC3, DPY19L1, PAK1, PCYT1A, SNTB1, C11orf58, EEF1B2, ZC3H14, LEMD3, PRCC, EML3, BABAM1, KLC4, PLEKHA2, EML4, RBM33, N4BP1, NRBP1, PAXBP1, HAT1, PHIP, CIRSR, RPLP1, CD2AP, DTD1, CDK17, SCYL2, OSBP, RPRD1B, RBM14, MED24, SENP3, ZC3H11A, NUP98, DNAJC1, TOE1, TRA2A, PICALM, PITPNB, TMSB4X, CAMKK2, TMX1, LIMK2, SLC35H1, CCDC9, DDX54, MCM2, TRRAP, HSPH1, H1-2, ATP11B, LSR, SH3BP1, MAST3, PPP1R12A, TCEAL3, MINK1, GAS2, MCM3, G3BP1, DCP1A, KRR1, NOP56, SFSWAP, MED1, PLEC, CDV3, NOB1, HNRNPH1, SDAD1, SYMPK, IWS1, TRIM33, EEF2, MARCKSL1, BANF1, NECTIN1, PTPN11, ASAP1, TPD52L2, TLE3, AAK1, MYH9, PLCL2, ZC3H18, NFATC2IP, MPHOSPH8, CAMKK1, CWC22, CANX, MEF2C, ABCF1, ARAF, ADAR, MAPRE1, FXR2, SLTM, CDK1, OSBPL3, VIM, ERN1, UBXN7, RANBP3, SMARCA5, PSMD2, SGTA, LMO7, PTMA, CYBA, USP7, PPIP5K2, ACAP1, CHTF18, FOXO3, PGRMC1, DKC1, ESYT1, GPN1, MSH6, ARMCX3, RAVER1, ITPR3, SASH3, MAP1S, SLC38A1, CARHSP1, GBF1, NOM1, RHBDD1, ELOA, UBXN1, XRN2, STX12, MYH10, SF3A1, SSRP1, IQGAP2, STMN1, PRKD3, USO1, PARN, SRSF8, EPS15L1, CCDC97, CLK3, CCNY, HEXIM2, IRF2BP2, RRP1B, CARMIL1, FNBP4, GIT2, RRP15, GNL1, MAPK1IP1L, ZC3H13, THRAP3, CCDC12, TERF2IP, DDX51, SQSTM1, OSBPL11, TJP2, RPLP0, PRKAR2A, BICD2, CARD11, HNRNPK, ZFYVE19, CCNYL1, PDCD5, HDAC7, NEDD4L, NFRKB, PI4KB, SPECC1, KLF13, AIFM1, FAM53C, PABIR1, YBX1, SF1, SMC4, RPTOR, PHF3, CBX3, C9orf78, BRD2, SEMA4A, SRSF1, TFIP11, SLC4A2, RNPEP, CBX8, BACC1, NOC2L, PPP2R5D, WDR55, H1-3, ALG3, H1-10, WNK1, ALKBH5, NELFE, SMC3, BCL9, LEMD2, CCNK, MICAL3, ARFGEF2, CHD2, PURB, ARK2N, RAF1, ARHGEF12, RCSD1, WDR44, PDCD4, PGM1, BNIP2, TMEM11, IRF2BPL, SCAMP3, PARP1, ADD3, MEPCE, GLCCI1, LARP7, LAT2, CDCA5, MVP, SRRM2, SART3, UFD1, SUB1, PHF6, CUL4A, NKAP, PSIP1, STXBP5, SRSF9, CDK12, SMARCAD1, CAP1, OGFR, SRRM1, SETD1B, UCHL3, WIZ, ITPRID2, EFTUD2, CAST, UBL7, UBAP2L, KDM4B, ATG9A, CENPA, MORC2, HACD3, RPS17, XPC, AKAP17A, EIF2S2, SLIRP, OTUD7B, DOCK2, WDR70, SNTB2, TCEA1, NUP214, RASAL3, MVB12A, DCP1B, GMPS, IRS2, BYSL, GTF2I, NOLC1, SRSF2, RETREG2, IFI16, ASPSCR1, HCFC1, TOMM22, EPRS1, BAP1, USP24, DDX24, MARCKS, ACIN1, RIC1, ESF1, CIRBP, MAST2, STK26, PRKCA, ERCC5, CLN6, AKT1S1, ZBTB38, MTOR, GIT1, SUPT6H, BUD23, ADD1, UBE4B, KHSRP, SNX17, SEC62, HNRNPAB, ARHGEF7, CCDC137, PRPSAP2, GPATCH11, NSFL1C, NMT1, ZFR, TOP2A, STOML2, PLEKHA7, YBX3, SMARCC1, SRF, EVI2B, CTPS1, PBXIP1, DDX5, ECPAS, U2AF2, CD2BP2, RBM15B, KIF18B, HP1BP3, ARGLU1, NCOR1, BCL2L11, CHD4, VPS4B, NBEAL2, PCF11, ZNF830, RPL23A, PBX2, MARK2, BCLAF1, ARHGEF2, STK4, RPS28, USP39, COBLL1, MYO9B, URI1, BPTF, ST13, MFAP1, PDHA1, HMGA1, RSRC2, ZFC3H1, ZC3HAV1, RBM34, LEO1, MYEF2, SH2D4A, RIF1, KMT2A, NBAS, SEC22B, DIDO1, KDM2A, PNKP, SETX, GTF2F1, ILF3, ZNF687, PGM3, RPS11, LMNB1, API5, GFPT1, CHEK1, HSF1, SP100, JPT1, FLII, RETREG3, SIRT1, REEP3, MKI67, SKP1, SUPT5H, PUM2, BACH1, RCHY1, RUNX2, ABL2, CDK16, PHRF1, RBM15, PDS5B, ZRANB2, PTPN6, MAPKAP1, HDGFL2, TRAFD1, POLD3, JUN, SIN3A, PRP4K, RPLP2, C1orf35, HTATSF1, LBR, RPS2, LARP1, SYNRG, HSPD1, PPP4R3A, TPD52, PSMA3, CCDC6, RBM5, SP1, LCP1, LRRFIP2, H4C1, RMDN3, ISCU, OSTM1, BAG3, NOP16, PTPN1, RSL1D1, MFF, RNF25, GSK3A, RALBP1, DSP, SACK1G, TERF1, NGDN, KRI1, WASHC2A, PCM1, GTF3C4, PPAN, PKM, GPATCH8, TBC1D9B, DPYSL2, TP53BP1, ZZEF1, DYRK1A, RBMX, MAP4, ESYT2, ARFGAP2, PRKAR2B, ATP5IF1, ZNF622, ARL6IP4, PHETA1, MAK16, RPL30, STK24, SIK3, PPP1R2, VDAC1, EXOSC9, DPM1, SRSF11, DDB2, SCAF1, ELL, SAFB2, CHRAC1, PRKD2, TAGLN2, SNW1, SRSF4, AHNAK, TCF3, TCOF1, CARMIL2, RBM4, CEP170, DYNC1I2, SURF6, XRCC1, MDC1, PDPK1, TRIM28, ATP5F1A, THYN1, RPS6, STT3B, PPHLN1, TFAP4, NUDC, EIF2B5, PELP1, SMARCC2, SELPLG, DEK, POLR2A, STK10, RPS27, DEPTOR, EPN1, HOMER3, PFKL, FAM174C, EPB41L2, TOX4, USP10, SH3BP5L, CCNL2, NAP1L4, SSB, YJU2, RABL6, UBE2J1, NSRP1, ATF7IP, PTPN7, CSNK2B, HUWE1, ZMYM4, ARHGEF6, KLC1, USP16, EEF1D, SMN1, KPNA4, PML, TK1, IRAG2, RB1, USP8, UTP3, RRBP1, CDCA7L, STUB1, RPL18A, FRA10AC1, DDX3X, CPSF7, RPS3, KHDRBS1, SPTAN1, ANKRD12, S100A11, ARID3A, HSP90AA1, ANKRD54, MTRES1, GAPVD1, PUM1, CENPC, SON, INCENP, LIG3, RBM8A, MIA2, CHLSN, THUMPD1, TBC1D10B, KMT2B, SCAF4, MCRIP2, TNFAIP3, C1orf21, ANXA2, PLCG1, NELFA, DHX16, MYCBP2, EAF2, NUCKS1, FNBP1, RCC1, RPL34, PEA15, YLPM1, TIMM44, NPM1, CD74, CLASRP, NOP58, SDE2, NAGK, CDYL, WWC3, FIP1L1, STRN, BCKDHA, SMARCA2, RAD18, TOP2B, ACLY, ERBIN, MYO18A, EBAG9, SNIP1, RTN4, TBC1D1, MEF2D, ZNRF2, ATAD1, AHCTF1, OXSR1, PSD4, MAP7D1, RNF20, DOCK8, MAP3K2, TBC1D22A, DNMT1, SRSF3, HNRNPA2B1, TPX2, FCHO1, MAX, ZBTB21, PRKD1, ZNF740, PBRM1, PRKRA, RBM25, DNPH1, PFKFB2, EIF2A, TJAP1, SH3KBP1, TFE3, PKP2, CAD, KIF1B, BRAF, SLC4A1AP, EPB41L1, EIF4ENIF1, MAP2, H1-5, FRYL, EIF5B, PTGES3, BBX, TWF2, GYS1, FTH1, TNS3, BAG6, MLF2, FOXK2, OTUD4, GAPDH, RANBP2, HMGN1, RBBP6, DIP2B, CHMP2B, MPHOSPH10, G3BP2, BOP1, STRIP1, CFL1, SPTBN1, JAKMIP1, ARID3B, PA2G4, BIN2, DYNC1LI1, AKNA, COIL, NDRG1, PRDM1, CCAR2, HNRNPM, SSR1, BAZ2A, STK11IP, ARHGAP4, IGF2R, CEBPZ, LRCH4, HNRNPUL1, NUMA1
